Source: Rummagene, which extracts columns of genes from supplementary tables. Genes are given as human symbols even where the study used another organism, and not in the table's order.

Genes (115): PXDN HERC1 CPAMD8 CUBN COL1A2 EPHA6 PCDHA11 ASH1L AKAP9 TIAM1 CIT DNAH2 TTN CELSR1 STAB2 ARID1A CHD9 DDI1 UNC13C MYH9 ATP10A SCN5A GRM5 LAMA1 RERE CTNND2 TMEM132D BLTP1 AKAP13 POLQ RYR1 FLNA CBS KCNH8 EDNRB ATRX DNAH11 USH2A PIK3CA SPTA1 KMT2C CTNNA2 CACNA1B KALRN CSMD2 DNAH7 LRRK2 FHOD3 MUC16 ICE1 ZC3H13 NRP2 NBEA MDC1 ADGRV1 ATM NEB MACF1 PCDHB12 NUP98 REV3L TRIP12 CACNA1E SPTBN4 PDZD2 TRRAP ACACA PTPRM CMYA5 DOCK3 BSN NID1 VPS13B GFOD1 DYNC2H1 CAMTA1 BCOR SPEG ANK2 GRIA2 ZNF536 PKD1L2 ACVR2A OBSCN DNAH5 MEGF6 BOD1L1 RTTN DOCK9 AHNAK2 FMN2 TP53 ZEB2 LAMA2 EPB41L3 MUC17 NRXN1 TRIO CENPF PREX2 RYR2 DOCK10 UTRN UNC13B GTF3C1 CSMD1 ARFGEF1 FCGBP NALCN SACS SIPA1L1 APOB ABCC9 FSHR TDRD6
Column: 12864_2019_6135_MOESM2_ESM.docx-0-Table_S2_Relative_somatic_mutation_of_16_feature_lncRNAs_2
Caption: analysis revealed that lncRNAs have correlation with somatic mutation (Additional file 3). Additional file **2**  Additional file 2: Table S2. Relative somatic mutation of 16 feature lncRNAs. The table shows somatic mutation of 16 feature lncRNAs with P-value < 0.05. All data was downloaded from TANRIC

Paper: PMC6854775
